Paper: PMC9357817
Source: Rummagene, which extracts columns of genes from supplementary tables. Genes are given as human symbols even where the study used another organism, and not in the table's order.

Column: 6934744.f1.docx-2-Gene
Caption: Supplementary Table 1: Demographic information of patients included in GSE72925. Supplementary Table 2: Top-ranked 10 hallmarks screened by RF algorithm. Supplementary Table 3: BKVN-associated DEGs compared with STA and AR samples. Supplementary Table 4: The average rank of 19 genes included in the grey60 module calculated by support vector machine - recursive feature elimination algorithm  Click here for additional data file
Genes (503): AAMP, ABHD12, ABHD17A, ABLIM3, ACAA1, ACBD4, ACBD6, ACMSD, ACOT13, ACOT7, ACTR1B, ADGRB2, ADIRF, AFAP1L2, AGXT, AIP, AKR7A3, ALG14, ALKBH3, ANAPC15, ANG, ANKRD2, ANKRD39, ANP32E, ANTKMT, AOX1, AP2S1, APOE, APRT, ARHGAP10, ARL6IP4, ARRDC3, ASCC2, ASL, ASMTL, ASPSCR1, ATP11B, ATP5ME, AURKAIP1, B9D1, BABAM1, BAD, BAX, BAZ2B, BBLN, BCHE, BCKDK, BLOC1S1, BLVRB, BOK, BRI3, BRICD5, BST2, C1orf53, C4orf46, C6orf62, CAMK1, CCDC107, CCDC146, CCDC22, CCDC51, CCS, CD2BP2, CD320, CDC20, CDK18, CDK5, CFAP206, CFAP73, CHD1, CHID1, CHMP2A, CHMP6, CIAO2B, CILK1, CLASRP, CLCN7, CLPP, CLTB, COA4, COMMD9, COMTD1, CORO1B, CPOX, CPTP, CRACR2B, CREB3, CRTAM, CRYAA, CRYBG3, CSDC2, CTSF, CUEDC2, CXXC1, CYP27A1, CYP27B1, DAPK1, DCTD, DCXR, DDAH2, DDIT3, DDX41, DDX49, DECR2, DEF8, DGAT1, DHDH, DHRS13, DNAJC12, DNAJC17, DNLZ, DNPH1, DPP3, DRC10, DUS1L, DUSP23, E4F1, ECHDC3, ECI1, ECSIT, EDEM2, EDF1, EFNA5, EGFL7, EIF2B3, EIF3D, EIF3G, EIF4EBP1, EIF6, EIPR1, ELMO3, ELOB, EMC8, ENAM, ENDOG, ENKD1, EOMES, ERI3, ERV3-1, ETFA, ETFB, ETHE1, F3, FAM174C, FAM3A, FAM50A, FASTK, FBXO25, FBXW9, FCRLB, FDX2, FIBP, FIS1, FKBP8, FLAD1, FOLR3, FOXRED1, FSTL3, FTCD, FUOM, GADD45B, GADD45GIP1, GALK1, GAMT, GAS2L1, GCA, GCAT, GDF15, GET3, GFER, GFUS, GGTLC1, GHDC, GJB6, GLB1L2, GLYCTK, GNB2, GNE, GNPTG, GOLPH3, GPR171, GPR18, GPS1, GPX4, GSTZ1, GTF2E1, GTF2H4, GUK1, GYPC, HAAO, HDHD5, HEATR5A, HEATR5B, HERPUD2, HEXIM2, HIVEP1, HMOX2, HNRNPAB, HNRNPH1, HOOK3, HPD, HPN, HSD17B14, HYAL2, IFI35, IFNG, IGFBP6, IL17RB, IMPDH2, INTS2, IQGAP1, ISG15, ISOC2, JCAD, KANSL1, KAT5, KDM6A, KDM7A, KHK, KIF22, KIF3A, KLHL2, LACTB2, LAMTOR2, LAMTOR4, LDLRAD3, LIME1, LMBRD1, LNPK, LONP1, LRIF1, LSM7, LY75, LY9, MACIR, MAF1, MAP4K2, MAP4K4, MCRS1, MDM4, MED11, MEIS2, METRN, MFSD6, MGMT, MICOS13, MIEN1, MIF4GD, MINAR1, MIS12, MLST8, MPEG1, MPG, MRPL12, MRPL13, MRPL14, MRPL15, MRPL28, MRPL46, MRPL54, MRPL55, MRPL57, MRPS21, MRPS26, MRPS34, MRPS9, MSRB1, MSRB2, MTCL1, MTFP1, MVB12A, MVP, MYDGF, MYG1, MYL6B, MYL9, NAA10, NAA38, NAGPA, NAPRT, NAT9, NDUFA11, NDUFA13, NDUFA3, NDUFB10, NDUFB7, NDUFV3, NENF, NEURL4, NHP2, NINJ1, NIT2, NMRAL1, NOB1, NOL11, NOP14, NOP16, NPR1, NQO2, NRAS, NSMCE2, NTHL1, NUDT16L1, NUDT2, NUPR1, OGFOD3, OR51B4, OSBPL3, PACSIN3, PALM, PARG, PCBD1, PCBP4, PCDHB16, PCSK1N, PDZK1IP1, PEAR1, PEMT, PFDN2, PFKFB3, PHPT1, PHYHIP, PI4KA, PIN1, PITPNM1, PKDCC, PKN1, PLEKHA4, PLEKHM3, PNKP, POLR1C, POR, PPP1R14B, PPP1R16A, PPP1R7, PPP4C, PRAP1, PRDX4, PRF1, PRIMPOL, PRKAR2B, PRKD3, PROC, PRODH2, PRP4K, PRRX2, PRSS3, PSMC4, PSMD8, PTGES2, PTGS1, PTPA, PUF60, R3HCC1, RAB24, RABAC1, RALY, RAMP2, RAPH1, RASD1, RASSF7, RBBP7, RBM12B, RBM25, RBM42, RBMXL1, REG3G, REL, RFTN2, RFXANK, RIMKLB, RNF175, RNF181, RNF186, RNF44, RNPEPL1, RP2, RPL26L1, RPL29, RPP25L, RPS19BP1, RPS5, RTRAF, S100A1, S1PR1, SAC3D1, SACK1G, SAMD12, SAMD8, SAXO2, SCAF8, SCAND1, SCRN2, SCT, SDF2L1, SDSL, SEC22B, SELENOM, SERINC5, SERTAD1, SF3B5, SH3GL1, SH3TC1, SHARPIN, SHISA2, SHPRH, SIGIRR, SLAMF6, SLC17A3, SLC1A5, SLC2A9, SLC30A2, SLC38A9, SLC39A12, SLC39A5, SLC3A2, SLC5A2, SLC67A1, SLX9, SMC6, SMIM19, SMIM29, SMNDC1, SNRNP25, SNRPA, SPA17, SPATA33, SPHK2, SPOUT1, SPR, SPSB2, SPTY2D1, STAP2, STARD10, STARD9, STIM2, STMP1, SURF2, SURF6, TAF5, TAGLN, TAS2R13, TEKT2, TESC, TEX264, THAP7, THBD, TIGD5, TIMM10, TIMM13, TKT, TMED1, TMEM141, TMEM53, TMEM87B, TMX3, TNFRSF12A, TNFSF4, TNMD, TNRC6B, TOPORS, TPRN, TRAF3IP3, TRAPPC12, TRAPPC5, TRIB2, TRMU, TSSC4, TST, TTLL1, TUBG1, U2SURP, UBQLN2, UNC5D, UQCC3, UQCC4, UQCR10, UTP15, VPS4B, VPS51, VSIG10, WDR18, WDR45, WDR46, WHR1, XAB2, YIF1A, ZCCHC17, ZCCHC2, ZDBF2, ZFTRAF1, ZFYVE19, ZMYND19, ZNF2, ZNF236, ZNF431, ZNF468, ZNF501, ZNF511, ZNF593, ZNF652, ZNF850, ZSWIM6

Column: 6934744.f1.docx-3-STA; 6934744.f1.docx-3-AR
Genes (19): AP2S1, BST2, DDAH2, EIF3D, FAM50A, FASTK, FCRLB, GADD45B, GNB2, GYPC, IFI35, IMPDH2, ISG15, KLHL2, RAMP2, RBBP7, SERTAD1, SLX9, TAGLN
